Paper: PMC12022233
Source: Rummagene, which extracts columns of genes from supplementary tables. Genes are given as human symbols even where the study used another organism, and not in the table's order.

Column: JCSM-16-e13815.nxml-TABLE_1-Label; JCSM-16-e13815-s001.docx-0-Disease
Genes (17): ANO5 CAPN3 CLCN1 DMD DMPK DUX4 DYSF FKRP GAA GNE LMNA PABPN1 PYGM SCN4A SMN1 TTN VCP
